Paper: PMC5542241
Source: Rummagene, which extracts columns of genes from supplementary tables. Genes are given as human symbols even where the study used another organism, and not in the table's order.

Column: oncotarget-08-45965.nxml--Gene
Caption: isopropyl alcohol and then dissolved in diethyl pyrocarbonate (DEPC) water. After concentration determination, approximately **2**  Nucleotide sequences of primers used for qRT-PCRHK2LDHPFK1PKM2GLUT1GAPDH
Genes (5): GAPDH HK2 PFKM PKM SLC2A1
